Gene lists read by software from the paper's tables and supplementary files (Rummagene). Names were converted to human gene symbols, whatever the organism studied; row order is not kept.

Genes (19): RPS28 FAU RPS24 RPS26 RPS18 RPS20 RPS25 RPS17 PSMD1 RPS29 HTR1E RPS16 RPS19 RPS21 RPS13 RPS23 RPS5 RPS27 RPS15
Column: sensors-23-01814.nxml--Study_Number
Caption: techniques, as well as the research papers that have been written on each. Finally, **Table 7**  Authentication techniques, proposed solution of existing studies on PLAS1S2S3S4S5S6S7S8S9S10S11S12S13S14S15S16S17S18S19S20S21S22S23S24S25S26S27S28S29S30S31

Paper: PMC9958609
